Paper: PMC9283575
Source: Rummagene, which extracts columns of genes from supplementary tables. Genes are given as human symbols even where the study used another organism, and not in the table's order.

Column: fgene-13-952335.nxml--Gene_symbol
Caption: (COL1A)1, COL1A2, COL3A1, COL6A3, COL12A1, COL20A1, prolyl 3-hydroxylase (P3H)1, P3H2 and P3H3 (Figure 5; **Table 4**)  The detailed information of P4HA3-related genesCOL1A1COL1A2COL3A1COL6A3COL12A1COL20A1P3H1P3H2P3H3
Genes (9): COL12A1 COL1A1 COL1A2 COL20A1 COL3A1 COL6A3 P3H1 P3H2 P3H3
